Paper: PMC10197569
Gene lists read by software from the paper's tables and supplementary files (Rummagene). Names were converted to human gene symbols, whatever the organism studied; row order is not kept.

Column: media-2.xlsx-Sup_table-1-Unnamed_3
Caption: marker detection. Three multiplexed assay panels were used in this study (as listed in **Supplementary table 1**)
Genes (6): NRCAM TMEM119 CD24 CD40 CD163 GJA1
